Gene lists read by software from the paper's tables and supplementary files (Rummagene). Names were converted to human gene symbols, whatever the organism studied; row order is not kept.

Genes (27): ACAT1 ABCA1 CD36 FABP5 ABCG8 FASN SCD PNPLA2 SREBF1 USP28 PPARA ABCB1 SREBF2 ABCG1 LDLR AKR1B10 AUP1 USP22 ABCA6 FABP4 ACLY ACAT2 CPT1B CIDEC HMGCR CPT2 USP20
Column: fimmu-16-1554311.nxml-Table_1-Gene_Protein

Paper: PMC12075147
